Gene lists read by software from the paper's tables and supplementary files (Rummagene). Names were converted to human gene symbols, whatever the organism studied; row order is not kept.

Genes (7): BRD1, FASN, GAPDH, PCNA, SCD, SETDB1, SREBF1
Column: 41419_2025_7404_MOESM1_ESM.pdf-0-Antibody_name

Paper: PMC11833140
